Paper: PMC8348045
Source: Rummagene, which extracts columns of genes from supplementary tables. Genes are given as human symbols even where the study used another organism, and not in the table's order.

Column: ijms-22-08300.nxml--Primer_Name
Genes (6): ALOX12, ALOX15, ALOX5, IREB2, PTGS2, TFRC
